Paper: PMC5078889
Source: Rummagene, which extracts columns of genes from supplementary tables. Genes are given as human symbols even where the study used another organism, and not in the table's order.

Column: 12916_2016_705_MOESM1_ESM.docx-0-ABL1
Genes (29): CCND1, ATM, BCOR, CBL, AURKB, BRAF, CARD11, ALK, ARID1A, BTK, AURKA, AR, ARAF, CCND2, ATR, ARID2, CCND3, AKT1, BRCA2, BRCA1, ASXL1, BCL2, CCNE1, ATRX, AXL, APC, AKT3, AKT2, BAP1

Column: 12916_2016_705_MOESM1_ESM.docx-0-CD79A
Genes (29): CDKN2A, CDH1, CHEK1, CDK12, EPHA5, DDR2, EPHA3, CTNNB1, CDK6, EGFR, CTCF, CDKN1B, ERBB3, CDK4, EZH2, CDC73, ERBB4, EP300, ERBB2, CEBPA, CIC, CHEK2, CDKN2C, DNMT3A, CSF1R, CD79B, ESR1, DAXX, CREBBP

Column: 12916_2016_705_MOESM1_ESM.docx-0-FAM123B
Genes (29): GNA11, GNAQ, FBXW7, FLT4, FGFR4, IDH2, FOXL2, FANCA, GNAS, FGFR2, FGFR1, KDR, KDM5C, GSK3B, IGF1R, HRAS, FANCD2, IL7R, FLT1, FLT3, GATA1, GATA2, JAK3, FGFR3, JAK2, JAK1, IDH1, KDM6A, GATA3

Column: 12916_2016_705_MOESM1_ESM.docx-0-KEAP1
Genes (28): MSH6, NOTCH2, MEN1, MUTYH, NF2, MET, MTOR, MCL1, NOTCH1, KRAS, KIT, NFE2L2, MYD88, MSH2, NPM1, MAP2K2, NKX2-1, MLH1, NF1, KMT2A, MAP2K1, MAP3K1, MDM2, MITF, MPL, LRP1B, MED12, MAP2K4

Column: 12916_2016_705_MOESM1_ESM.docx-0-NRAS
Genes (29): RPTOR, SMARCA4, PIK3R1, PTEN, NTRK1, PRDM1, PALB2, RET, RARA, RNF43, PPP2R1A, PDGFRB, SMAD2, SF3B1, PDGFRA, RICTOR, RUNX1, RB1, SETD2, SMAD4, NTRK3, PIK3CG, PTCH1, PAX5, PIK3CA, PBRM1, RAD51, PTPN11, RAF1

Column: 12916_2016_705_MOESM1_ESM.docx-0-SMARCB1
Genes (19): TSC1, VHL, SMO, XPO1, TSHR, TSC2, TOP1, TET2, SPOP, SRC, STK11, TGFBR2, TNFAIP3, SOCS1, SPEN, STAG2, TP53, SUFU, WT1

Column: 12916_2016_705_MOESM1_ESM.docx-1-ABL1
Genes (33): AURKA, ATR, ARID1A, CBL, CD79A, AKT1, ALK, ASXL1, CDH1, ARAF, AURKB, CDK12, AKT2, AR, ATRX, ARID2, CDC73, CCND2, CCNE1, APC, BAP1, BRCA1, BTK, ATM, AKT3, BRCA2, BCOR, BRAF, AXL, CCND1, CARD11, CCND3, BCL2

Column: 12916_2016_705_MOESM1_ESM.docx-1-CDK4
Genes (33): ERBB2, CTNNB1, CDKN2C, ERBB3, CSF1R, EP300, CHEK1, DAXX, EGFR, FLT1, FGFR1, FANCA, CDK6, CEBPA, FANCD2, EPHA3, FGFR2, DNMT3A, CDKN1B, AMER1, EZH2, CHEK2, EPHA5, FGFR4, FBXW7, FGFR3, CREBBP, CIC, CTCF, DDR2, ESR1, CDKN2A, ERBB4

Column: 12916_2016_705_MOESM1_ESM.docx-1-FLT3
Genes (33): GATA3, MCL1, MED12, GSK3B, JAK1, KDR, FOXL2, IGF1R, MAP2K2, MAP3K1, JAK2, MET, IL7R, GATA2, GNAS, IDH2, MEN1, GATA1, GNAQ, LRP1B, HRAS, KRAS, MAP2K1, GNA11, IDH1, MDM2, JAK3, KDM5C, FLT4, KDM6A, KIT, KEAP1, MAP2K4

Column: 12916_2016_705_MOESM1_ESM.docx-1-MITF
Genes (32): NF2, PDGFRA, MSH2, KMT2A, PTPN11, NPM1, PIK3CA, NOTCH1, NRAS, MYD88, MSH6, MLH1, PPP2R1A, PAX5, PTCH1, PTEN, PIK3CG, NKX2-1, NF1, NTRK1, PALB2, NOTCH2, PBRM1, RAD51, PIK3R1, NFE2L2, MTOR, NTRK3, PDGFRB, MPL, MUTYH, PRDM1

Column: 12916_2016_705_MOESM1_ESM.docx-1-RAF1
Genes (32): RARA, SMO, SMARCA4, TET2, WT1, SMAD4, RB1, RICTOR, SMARCB1, RPTOR, SOCS1, SMAD2, STAG2, VHL, TOP1, SETD2, SF3B1, SPEN, TP53, RET, TSC2, SUFU, RUNX1, STK11, SPOP, TSHR, TNFAIP3, XPO1, SRC, RNF43, TSC1, TGFBR2

Column: 12916_2016_705_MOESM1_ESM.docx-2-ABL1
Genes (31): ALK, ASXL1, CBL, BRAF, BCL2, ARAF, ATRX, AKT2, ATM, CD79A, AR, APC, CDC73, CCND1, CCND2, CCNE1, BTK, CD79B, AKT3, ATR, AKT1, AURKB, CDH1, ARID2, BAP1, BCOR, AXL, BRCA1, CARD11, ARID1A, BRCA2

Column: 12916_2016_705_MOESM1_ESM.docx-2-CDK12
Genes (31): ERBB4, CDKN1B, FGFR2, FGFR4, ESR1, ERBB3, FANCD2, EP300, FGFR1, DAXX, CTNNB1, DNMT3A, CDK6, CSF1R, FANCA, FGFR3, CTCF, ERBB2, AMER1, CDKN2A, CIC, CDK4, CHEK1, EPHA3, CREBBP, EPHA5, EGFR, DDR2, EZH2, CHEK2, FBXW7

Column: 12916_2016_705_MOESM1_ESM.docx-2-FLT1
Genes (31): IL7R, MED12, KDR, GATA1, HRAS, KDM6A, MAP3K1, MEN1, MITF, JAK2, KIT, KEAP1, MDM2, FLT3, LRP1B, IDH1, GNAQ, GNAS, IGF1R, KRAS, MAP2K4, MET, MAP2K2, MAP2K1, JAK1, GATA3, IDH2, JAK3, FLT4, KDM5C, GATA2

Column: 12916_2016_705_MOESM1_ESM.docx-2-MLH1
Genes (30): NTRK1, PRDM1, PPP2R1A, MSH2, NOTCH1, PTPN11, MSH6, PIK3R1, PBRM1, MTOR, NRAS, PTCH1, NKX2-1, PDGFRB, NPM1, PAX5, PTEN, NOTCH2, MPL, PDGFRA, PIK3CA, MUTYH, NF2, NTRK3, KMT2A, NF1, PIK3CG, MYD88, NFE2L2, PALB2

Column: 12916_2016_705_MOESM1_ESM.docx-2-RAD51
Genes (31): TGFBR2, RAF1, SETD2, TSC2, WT1, XPO1, SMO, TSHR, SPOP, TET2, RET, RPTOR, SMAD4, TOP1, SRC, SMARCA4, SMARCB1, SMAD2, TSC1, RARA, SUFU, RICTOR, SPEN, RB1, STK11, RNF43, RUNX1, SF3B1, TNFAIP3, TP53, STAG2
